Gene lists read by software from the paper's tables and supplementary files (Rummagene). Names were converted to human gene symbols, whatever the organism studied; row order is not kept.

Genes (5): HK2, LDHA, PKM, SLC2A1, SLC2A3
Column: nutrients-15-04329.nxml--Protein
Caption: According to the molecular docking data (**Table 1**)  Docking binding energy of the main active components of propolis to protein moleculesApigeninGLUT1GLUT3HK2LDHAPFKPKM2

Paper: PMC10610315
